Gene lists read by software from the paper's tables and supplementary files (Rummagene). Names were converted to human gene symbols, whatever the organism studied; row order is not kept.

Genes (10): C5 C4A CD6 CD2 C2 CD1A CD4 C3 C6 C7
Column: fneur-14-1120227.nxml--NLI
Caption: speaking, reading, and writing. Demographics and injury characteristics of SCI patients are summarized in **Table 1**  Demographics and neurological information of spinal cord injury (SCI) patientsC3C4C7T1T4T5T6T7T11T12T2C5C6C2

Paper: PMC10213741
